Source: Rummagene, which extracts columns of genes from supplementary tables. Genes are given as human symbols even where the study used another organism, and not in the table's order.

Genes (83): ADAMTSL2, ADH4, AFM, AKR1D1, ANGPTL1, ANLN, ANXA10, APOF, ASPM, BUB1, BUB1B, C7, CCNB1, CCNB2, CD5L, CDC20, CDC25C, CDCA5, CDCA8, CDH19, CDK1, CDKN3, CENPE, CENPF, CEP55, CHST4, CKAP2L, CLEC1B, CNDP1, CRHBP, CYP2C8, DLGAP5, DNASE1L3, DTL, E2F8, ECRG4, EXO1, FBLN5, FCN3, FOXM1, GHR, GNMT, GPM6A, GZMK, HJURP, HMMR, IGFALS, IL33, INMT, KIF18A, KIF18B, KIF20A, KIF4A, KIFC1, LCAT, LPA, MELK, NCAPG, NCAPH, NDC80, NEK2, NUF2, PBK, PRC1, PTTG1, PZP, RDH16, RRM2, RSPO3, SACK1D, SKA1, SLC22A1, SPC25, SPP2, SRD5A2, STEAP4, TOP2A, TTC36, TTK, UBE2C, UBE2T, VIPR1, ZIC2
Column: JCLA-36-e24377-s001.docx-0-gene
Caption: in TCGA database were subjected to univariate Cox regression analysis (p < 0.01) (Table **S2**)  Table S2  Click here for additional data file

Genes (13): ANXA10, CCNB2, CDCA8, CHST4, DTL, GZMK, HMMR, PBK, PRC1, PZP, RDH16, RSPO3, SACK1D
Column: JCLA-36-e24377-s002.docx-0-gene
Caption: was used as a reference gene for qRT‐PCR assay. Primers were listed in Table **S1**  Table S1  Click here for additional data file

Genes (185): AADAT, ADAMTSL2, ADH4, AFM, AKR1D1, ANGPTL1, ANGPTL6, ANLN, ANXA10, APOF, ASPM, BBOX1, BCO2, BMPER, BUB1, BUB1B, C7, C9, CAP2, CCBE1, CCL19, CCL21, CCNB1, CCNB2, CD5L, CDC20, CDC25C, CDCA5, CDCA8, CDH19, CDHR2, CDK1, CDKN3, CENPE, CENPF, CEP55, CETP, CFP, CHST4, CKAP2L, CLDN10, CLEC1B, CLEC4G, CLEC4M, CLRN3, CNDP1, CNTN3, COLEC10, COLEC11, COX7B2, CRHBP, CXCL12, CXCL14, CYP1A2, CYP26A1, CYP2C8, CYP39A1, DBH, DCN, DIRAS3, DLGAP5, DNASE1L3, DPT, DTL, E2F8, ECM1, ECRG4, ESM1, EXO1, FBLN5, FCN2, FCN3, FOXM1, GABRP, GAS1, GDF2, GGT5, GHR, GLS2, GLYAT, GNMT, GPC3, GPM6A, GPR158, GYS2, GZMK, HAMP, HAO2, HGF, HGFAC, HHIP, HJURP, HMMR, HOXA13, HPGD, IDO2, IGF2BP3, IGFALS, IL13RA2, IL33, INMT, ISX, ITLN1, KBTBD11, KCNJ16, KIF18A, KIF18B, KIF20A, KIF4A, KIFC1, KMO, LCAT, LIFR, LPA, LUM, LY6E, LYVE1, MAGEA12, MARCO, MDK, MELK, MFAP4, MFSD2A, MMP12, MT1F, MT1G, MT1M, NAT2, NCAPG, NCAPH, NDC80, NEK2, NGFR, NPY1R, NUF2, OIT3, OLFML3, PAMR1, PBK, PDGFRA, PLAC8, PLCXD3, PRC1, PROM1, PTGDS, PTGIS, PTH1R, PTTG1, PVALB, PZP, RAB25, RBM24, RDH16, RRM2, RSPO3, SACK1D, SCN7A, SDS, SFRP5, SHBG, SKA1, SLC22A1, SLC25A47, SLCO1B3, SPC25, SPINK1, SPP2, SRD5A2, SRPX, STAB2, STEAP4, TDO2, TFPI2, THBS4, THRSP, TIMD4, TOP2A, TTC36, TTK, UBE2C, UBE2T, UROC1, VIPR1, VNN1, ZIC2
Column: JCLA-36-e24377-s003.docx-0-gene
Caption: S2, wherein 83 DEGs that had significant correlations with patient's prognosis were got (Table **S3**)  Table S3  Click here for additional data file

Paper: PMC9102505
